Gene lists read by software from the paper's tables and supplementary files (Rummagene). Names were converted to human gene symbols, whatever the organism studied; row order is not kept.

Genes (49): IFI16, SGMS1, STK38L, ITLN1, PHACTR4, TCF12, FMNL2, DOCK8, NCOR1, GHR, DNAJC13, CRLS1, MAP3K3, PBRM1, PRKDC, IGF1, PDGFC, FNIP1, XRCC5, KATNBL1, TAOK3, ARID5B, LGR4, MED13, NFATC3, LIMS1, SGK3, HNRNPU, PPP6R3, BRIP1, DNM2, EYA2, RUNX1, RNF111, PRIM2, RB1, NFKB1, RCOR1, IRS2, EPC2, PXDN, ZEB2, CYRIB, OSMR, PSEN1, RNF38, FAM13A, ANK3, NRXN1
Column: mmc1.xlsx-ST_6-Unnamed_219
Caption: Multimedia component 1

Genes (48): ZEB2, RBL1, ESR1, ROCK1, SIPA1L1, PTBP2, RASA1, MLXIPL, NFIC, FAM13A, PSEN1, MAP3K8, DNM2, BUB1B, POLQ, PRIM2, DOCK11, IKBKB, USP9X, PRKDC, PRKD1, IRS2, MNAT1, PRKCA, FNIP1, HECTD1, MAOA, EXOC4, ARIH1, PCM1, ROCK2, KHDRBS1, SH2B3, TBL1XR1, MAGI2, FERMT2, IL1RAPL2, LGR4, FCHSD2, TANK, RAB31, FABP4, FOXK2, PLIN1, EMB, ITLN1, MAN1A2, ZFAND6
Column: mmc1.xlsx-ST_6-Unnamed_220
Caption: Multimedia component 1

Genes (52): FERMT2, NRXN1, VCAN, RREB1, NFE2L2, NFKB1, GIGYF2, PRKDC, PDE4B, FOXO1, MNAT1, HERC4, SLC11A1, SAMHD1, PPARG, INPP4A, RBFOX1, LARP4B, PTBP3, PTK2B, FABP4, PREX1, ZFP36L1, ROR2, FER, PSEN1, DOCK8, DOCK11, FMN1, EPB41L3, MARK3, ASPH, MTDH, ZNF207, FUS, NIPBL, SNX9, TBCK, LIMS1, SPRED1, TTLL5, C2CD5, MAPK1, SIPA1L3, MDFIC, RCOR1, RERE, RBPJ, EZH2, MAGI2, KCNIP2, DYM
Column: mmc1.xlsx-ST_6-Unnamed_221
Caption: Multimedia component 1

Genes (50): GIGYF2, ATF7, MAPK14, FERMT2, RTN3, SMC5, CAB39, SBF2, PDS5A, LAMA4, NFKB1, MYCBP2, TCF7L2, FAF1, XRCC5, IGF1, ZNF609, PRKDC, LRRK2, MERTK, NAMPT, PSMA1, PRKCA, FOXO1, GHR, RGL1, IQGAP1, GRB2, UBAC2, MARK3, STAT3, LPL, EXOC4, DYRK1A, BCAS3, SLA, PTK2B, MID1, MTDH, SPON1, NSD1, DYM, SYK, IL18R1, PHACTR1, RNF213, PTPN2, RHOBTB3, PSEN1, NHS
Column: mmc1.xlsx-ST_6-Unnamed_222
Caption: Multimedia component 1

Genes (48): LIPE, MDFIC, ZEB2, GHR, IRAK3, PTPN2, MYCBP2, HERC1, NSF, FER, UBE2D2, FOXO1, GRB2, KIT, BCL2, UBE2D3, PHACTR1, MGAT5, ROCK1, LSM14A, EZH2, MTDH, CAMK1D, HERC4, LGR4, NRIP1, PTBP2, PRRC2C, TBC1D14, MAPK8, UBR2, TANK, EDA, PTGER3, SMG1, PARVA, RNF149, SCAPER, PDS5B, SLC11A1, NAMPT, PUM2, DYRK1A, HIP1, PRKD1, ROCK2, SAMSN1, FARP1
Column: mmc1.xlsx-ST_6-Unnamed_223
Caption: Multimedia component 1

Genes (50): RREB1, FCHO2, CALCRL, EPC2, HECTD1, PTBP3, PCOLCE2, YAP1, RTN4, UBE2K, LIMA1, SMG1, LNPEP, MS4A6A, FAF1, CBL, IFI16, GHR, RUNX1, PRKD1, SMYD3, TCF7L2, HNRNPA2B1, PELI1, NR3C1, LYVE1, PSEN1, PARVA, ZFP36L1, SETX, IL18R1, ROR2, RAB7A, PTPRF, EHMT1, SNX6, PUM2, MAPKAP1, NCOR1, HERC4, MED13, SCLT1, EDA, ZBTB20, PABPC1, ITCH, WWOX, MYH11, BCL6, IGF1
Column: mmc1.xlsx-ST_6-Unnamed_224
Caption: Multimedia component 1

Genes (50): PHACTR4, HTT, RAB7A, EGFR, ZNF609, ROR2, HERC4, JAK2, KIT, SPPL3, FGD4, EHMT1, MAN2A1, BNIP3L, MAST2, SLIT3, YAP1, EZH2, PAK2, MAN1A2, ELF2, RTN3, LIPE, PTBP2, UBE2R2, PFKFB3, CGNL1, ABCA1, CALCRL, PPP1R12A, SNX13, MSR1, IQSEC1, PTK2B, IGF1, PDE3B, RAP1A, NRIP1, SGK3, PTPRS, IKBKB, CCDC88A, PLIN5, SLC1A3, MLXIPL, RPS6KA3, SDCCAG8, SIPA1L1, NRXN1, FCHO2
Column: mmc1.xlsx-ST_6-Unnamed_225
Caption: Multimedia component 1

Genes (49): MNAT1, SGPP2, UBE3C, ACTR2, ATXN2, ZFHX3, MCU, PUM1, CTIF, MTSS1, CCM2, SAMSN1, PCOLCE2, MAPK10, IRS2, SPRED1, SMYD3, SRPK2, RPS6KA3, NRXN1, HIP1, PLIN5, SH2B3, MAP2K1, RB1, MELK, PLXNA4, GFPT2, FMNL2, PTBP3, RRAS2, CHSY1, LNPEP, SOS1, SETX, SNX6, PARP14, IGF1, KDM6A, RAP1A, IQSEC1, IQGAP1, PHC3, IFI16, PRKCA, SOD2, EMB, PTPN2, FAF1
Column: mmc1.xlsx-ST_6-Unnamed_226
Caption: Multimedia component 1

Genes (52): USP15, MTDH, BCL2, SSH2, ABHD5, CRIM1, HAS1, SOX5, GRB2, SOS2, EPB41L3, STARD13, MAP3K2, RB1, SGPP2, RBL1, KCNIP2, IRS2, FAM111A, PTK2B, PXDN, SLC11A1, LPL, MYH11, SH2B3, PPARG, LIPE, STAT3, PHIP, IRAK3, EGFR, DECR1, NAIP, MYRIP, IKBKB, AGTPBP1, PBX3, SIK3, ITSN1, CDK19, KIT, RCOR1, PUM2, PLIN5, FNIP1, MLXIPL, SYK, ENTPD1, KHDRBS1, SOD2, MVB12B, SETX
Column: mmc1.xlsx-ST_6-Unnamed_227
Caption: Multimedia component 1

Genes (50): AKAP10, FER, SMG1, ACVR1C, MYCBP2, ECE1, USP3, USP33, RNF13, CDK5RAP2, BCL6, KNTC1, PDE4B, LNPEP, SGK3, PIAS1, STAT3, GFPT2, HNRNPA2B1, PRICKLE2, FUS, SH3PXD2B, RNF111, IQGAP1, PDGFC, HIF1A, SMG6, FAM13B, SIK3, TBC1D14, MAML3, SLIT3, ITSN1, ST3GAL3, MYO9B, EPB41L3, RCOR1, MAP3K3, EXOC4, PTPN2, ELL2, RAP1A, PNPLA2, SPPL3, ITCH, CRIM1, MAOA, MNAT1, LGR4, PPP2R1B
Column: mmc1.xlsx-ST_6-Unnamed_228
Caption: Multimedia component 1

Genes (52): FANCI, ROCK2, EXT1, STAT3, YAP1, TBXAS1, RIN3, LIMS1, ELOVL5, LDB2, POLQ, IRAK3, RNF213, MAP3K8, RNF13, ADAM12, EXOC4, NCOR1, UBE2D3, HTT, USP32, HAS1, SMYD3, GATAD2B, WWTR1, IL6ST, HNRNPU, ZFHX3, NCAPG2, MAN1A2, MED13, BNIP3L, PUM2, LDLRAD4, PDS5A, EZH2, PPP2R5A, SND1, SRGAP2, CELF1, LGR4, SIPA1L3, RAB31, SH2B3, PPARG, JAK2, RB1, IL18R1, PSMA1, MTMR3, ALOX5, SUMF1
Column: mmc1.xlsx-ST_6-Unnamed_229
Caption: Multimedia component 1

Genes (50): CEP192, LONP2, RNF213, RBPJ, FARP1, RBL1, PRKAR2B, LIMS1, ANK3, NCOR2, LDB2, IKBKB, KIT, ABHD5, ADAMTS12, GRB2, SLC11A1, ZBTB20, WWC1, RNF38, NR3C1, USP9X, RTN4, LEPR, POU2F1, GMDS, RAB10, IL1R1, MYCBP2, ITCH, MAOA, EGFR, MAPK1, SOS2, MAPK10, HIF1A, SUZ12, EZH2, PELI1, ESR1, DAAM1, MLXIPL, PTPRS, PPP2R5A, SNX6, FCGR2A, STRN3, LRRK2, JARID2, ANLN
Column: mmc1.xlsx-ST_6-Unnamed_230
Caption: Multimedia component 1

Genes (49): EYA2, IL6ST, FARP1, AP3B1, TAB2, SHPRH, RGL1, RAP1A, ROCK1, STX7, SMG6, LPL, IPO9, MAOA, MAGI2, MCTP2, ASTN2, PHC3, MDFIC, HERC1, RCOR1, RNF38, NRIP1, PTPRF, ADIPOQ, LEPR, HNRNPU, PUM1, MAPK14, MLXIPL, RNGTT, PPARG, HIF1A, EHBP1, PXDN, PRKDC, WAC, ABCA1, ACVR1C, FGD4, PALMD, CIT, NFATC3, SMG1, JAK2, LSM14A, KDM6A, SP3, ACTN1
Column: mmc1.xlsx-ST_6-Unnamed_231
Caption: Multimedia component 1

Genes (50): LDLRAD4, RNGTT, PSEN1, HNRNPU, MID1, AFG2A, CLASP1, RABGEF1, APBB1IP, PARVA, RNF149, ACTR2, PIK3C2A, IL1R1, TAOK1, MAP2K1, FABP4, FBXO11, PCOLCE2, SND1, LEPR, MLXIPL, FNIP1, IQGAP1, TAB2, RREB1, ADAM12, MAPK8, CDH19, ROCK1, LDB2, SIK2, WWTR1, PPP2R1B, HNRNPA2B1, PAG1, SPPL3, ESR1, PXDN, PHIP, XPO1, FMNL2, NUS1, MDFIC, RB1, ADRA1A, JARID2, NFE2L2, MNAT1, RERE
Column: mmc1.xlsx-ST_6-Unnamed_232
Caption: Multimedia component 1

Genes (49): PIAS1, FERMT2, PPARG, TAOK1, XRCC5, FUS, PIK3C2A, TAOK3, APOLD1, KATNBL1, ADAMTS12, RASA1, MAPKAP1, RHOBTB3, JAK2, ITLN1, NFKB1, LEPR, SPG11, AGBL4, LRRK2, EGFR, HP1BP3, MTMR3, SLC1A3, FNIP1, PTBP2, PAFAH1B1, RTN3, CLEC7A, RCOR1, RUNX1, CHL1, SRPK2, RNF111, SNX6, PLXNA4, MID1, ROCK1, MNAT1, EYA2, MTDH, MAP3K2, PPP2R5A, MAGI2, RPS6KC1, RREB1, SMG6, AFF1
Column: mmc1.xlsx-ST_6-Unnamed_233
Caption: Multimedia component 1

Genes (47): ARID5B, PIK3R5, TANK, RNF213, HTT, MAGI2, GIGYF2, NCOR1, PNPLA2, FOXO1, JARID2, ADIPOQ, PTBP3, CNOT1, AGTPBP1, RTN3, MCU, SRGAP2, NFE2L2, FERMT2, PPP2R5A, SIPA1L1, SRSF4, KDM6A, SAMHD1, GRIP1, RPS6KC1, ROCK2, MYCBP2, TAOK3, WWTR1, RNF115, OSMR, SP3, ARHGAP11B, KIRREL3, TBL1XR1, MELK, PIK3C2A, RSRC1, XRN1, PAK2, PRKAR2B, LYVE1, MAP3K3, RNF111, MTDH
Column: mmc1.xlsx-ST_6-Unnamed_234
Caption: Multimedia component 1

Genes (46): ADRA1A, ARHGAP18, MYCBP2, TTLL5, GHR, GIT2, BCL2, NCOR1, SLC9A9, HOOK2, PPARG, PSMA1, RTN3, NAMPT, RRM2, RNF38, UBR5, PARP14, HIF1A, NRXN1, ZFP36L1, RTN4, SMG6, POLA1, MYRIP, PDE3B, WWTR1, SRPK2, COLEC12, MAN2A1, ROCK2, SAMSN1, STRN3, SPPL3, AKAP10, TBL1XR1, GRB2, PUM1, MLLT10, SNX9, PTK2B, MAP3K8, PRKD1, IFI16, NFKB1, KHDRBS1
Column: mmc1.xlsx-ST_6-Unnamed_235
Caption: Multimedia component 1

Genes (47): GTF2I, CR1, RSRC1, SETX, PPP2R1B, UBAC2, PDE4B, PSMA1, AGBL4, NRXN3, IKBKB, RTN4, USP25, SRPK2, SPON1, BCL6, HERC1, SMAP2, ARID1A, LARP4B, NCAPG2, SOS1, SAMHD1, NFE2L2, STAB1, WWTR1, PTPRF, PTPN2, RPS6KA3, SORT1, HIP1, GRB2, RERE, SUZ12, PLIN5, MAGI2, NCOR1, POLQ, OSMR, PDE3B, KNTC1, PIK3C2A, MAP2K1, ROCK1, ALOX5, IGF1, MAPK1
Column: mmc1.xlsx-ST_6-Unnamed_236
Caption: Multimedia component 1

Genes (49): TANK, MAPK14, SIK2, ANLN, PELI1, ARID5B, IFI16, HP1BP3, IQGAP1, PPP2R5A, IQSEC1, LRRK2, SOS1, MARK3, SOD2, SOX5, RREB1, PTPRS, PRKCA, LDLRAD4, SAMHD1, SAMSN1, PUM2, STIM1, PPARG, HTT, CREBBP, PRKD1, USP33, UBE2K, NFKB1, NFATC3, UBE2D2, SH2B3, RNF111, SRSF4, PPP1R12A, WWTR1, TAB2, NR3C1, MAP3K3, SPRED1, PLIN5, POU2F1, CAT, HECTD1, ARID2, SGK3, PTGER3
Column: mmc1.xlsx-ST_6-Unnamed_237
Caption: Multimedia component 1

Genes (47): RRM2, ASH1L, PRKAR2B, PTPRS, STARD13, SOD2, STRN3, TAF15, LIMA1, SKAP2, RABGEF1, PPARG, SUZ12, NABP1, MAPK1, IGF1, NFIC, IFI16, MAPK8, PRKD1, HTT, SAMSN1, SPON1, PPP2R1B, PHACTR4, RAB7A, CTBP2, PPP3R1, ROCK2, NRIP1, LSM14A, COL4A1, SGK3, TCF7L2, SH2B3, LRRK2, STAT3, UVRAG, SOS1, ACO1, BCL2, USP15, IKBKB, SYK, AP3B1, UBE2K, IRAK3
Column: mmc1.xlsx-ST_6-Unnamed_238
Caption: Multimedia component 1

Genes (45): NFE2L2, VKORC1L1, PPP2R1B, IKBKB, LONP2, PRKAR2B, UBE2D3, ITCH, RNF111, RTN4, LYVE1, PPP6R2, FER, ASPM, SETX, TAOK1, SGMS1, SLC11A1, CTDSPL2, TBC1D14, STAT3, SUZ12, UBE2R2, ROR2, PUM1, TAB2, IQGAP1, BCL6, RAP1A, MAPK14, MAPKAP1, UVRAG, COL4A2, SAMHD1, UGP2, TANK, IFI16, USP9X, PSMA1, PARVA, PHIP, NIPBL, ACSL1, APBB1IP, IRS2
Column: mmc1.xlsx-ST_6-Unnamed_239
Caption: Multimedia component 1

Genes (45): ROCK2, UBE3C, PTPRF, PI4KA, TAB2, LGR4, RB1, RASA1, RPS6KA3, JAK2, PPP6R3, SBF2, IKBKB, PRKAR2B, MAP2K1, XYLT1, MID1, IRAK3, CAT, ATAD2, KIT, CUL3, SNX9, YAP1, IQGAP1, TAOK3, WWOX, MAN2A1, TBC1D22A, TBCK, PSMA1, TACC3, ESR1, VPS13C, APOLD1, MAPKAP1, PCOLCE2, NSD1, SH2B3, ACVR1C, SGK3, SMG1, UBE2D3, NFKB1, MAST2
Column: mmc1.xlsx-ST_6-Unnamed_240
Caption: Multimedia component 1

Genes (45): ARHGAP11B, ADAMTS12, NRXN1, SOD2, JARID2, TAOK1, TAF15, ATAD5, SCAPER, NSF, VSIG4, PDE3B, YAP1, CALCRL, TBL1XR1, MAP2K1, IRAK3, ITCH, USP15, TBXAS1, SPON1, LIMS1, SND1, INPP4A, RHOBTB3, PIAS1, CUX1, CADM1, PRKD1, DEK, SH2B3, PSMA1, RBL1, PTPRS, COL4A1, WWOX, EYA2, TCF7L2, SHPRH, MELK, MNAT1, MAP3K3, SNX13, SLC11A1, PRIM2
Column: mmc1.xlsx-ST_6-Unnamed_241
Caption: Multimedia component 1

Genes (47): NSMCE2, CRIM1, TANK, PIK3R5, UBR2, EGFR, SCLT1, WAC, ROCK2, ATF6, NCAPG2, FABP4, USP33, MAPK1, SNX6, DENND1A, CALCRL, JAK2, COL4A2, TAOK1, PUM1, TCF12, SMC5, PTPRS, USP3, ROR2, CADM1, MTMR3, LPL, TAOK3, KIT, SIK2, STAT3, ADIPOQ, ARHGAP18, MVB12B, ZBTB20, PLXNA4, KATNBL1, MAP3K2, RABGEF1, SLC11A1, PRKCA, IQGAP1, RCOR1, ITCH, PRKDC
Column: mmc1.xlsx-ST_6-Unnamed_242
Caption: Multimedia component 1

Genes (47): PUM1, EXT1, ADRA1A, ESR1, PSEN1, JARID2, SP3, FERMT2, SMG1, DENND4C, TCF12, UBR5, TAOK3, MYO9B, IRAK3, ATF7IP, RTN4, NUS1, PXDN, CRIM1, MAP3K3, RPS6KA3, WWC1, MYCBP2, SMC5, XRCC5, JAK2, PKN2, KDM2A, ARID1A, PPARG, MAPK14, SDCCAG8, RNF111, GRIP1, UVRAG, TCF7L2, KIRREL3, MAML3, NCOR2, MDFIC, USP32, UBE2K, ACER3, SNX9, RIN3, ABCA1
Column: mmc1.xlsx-ST_6-Unnamed_243
Caption: Multimedia component 1

Genes (47): ZEB2, ATP2B1, PRKAR2B, SRGAP2, ANK3, SNX6, PTBP2, DGKD, NCAPG2, FHL1, AGBL4, SMG1, HIF1A, WWOX, SLC1A3, SETX, NRXN1, PABPC1, KDM6A, EYA2, ITCH, PXDN, PPP3R1, SOS1, UBR5, KDM3B, IL6ST, ROCK2, RRAS2, USP9X, MAP3K8, MAPK8, RNF213, USP33, MED13, EXT1, RASA1, ACAP2, NCOR1, SPPL3, TTC7A, ARID2, NFATC3, FER, JARID2, TBL1XR1, SMYD3
Column: mmc1.xlsx-ST_6-Unnamed_244
Caption: Multimedia component 1

Genes (46): SNX9, JAK2, PRKCA, SH2B3, PAFAH1B1, SPPL3, MVB12B, ZBTB7C, PSMA1, YAP1, LEPR, RASA1, KDM6A, NR3C1, ATR, WAC, MAPK1, FABP4, SPTLC2, SND1, ACTR2, PTBP3, MLXIPL, ZFAND6, NCOR2, TTLL5, STK38L, APPBP2, NIPBL, TCF12, KDM2A, ROCK1, EGFR, KHDRBS1, SRSF4, IL6ST, MAGI2, IL18R1, FOXO1, DNM2, RNF111, ASAP2, SHPRH, SIK3, PREX1, ASH1L
Column: mmc1.xlsx-ST_6-Unnamed_245
Caption: Multimedia component 1

Genes (46): TANK, MTHFD1L, KIT, DOCK11, LDLRAD4, SOD2, ASPM, HIF1A, PARVA, KIF11, KDM6A, SNX6, SPTLC2, PRKDC, USP9X, PXDN, NRXN1, MYO1F, HIP1, RREB1, MNAT1, XPO1, ROCK2, SOS1, UBE2K, ARIH1, BMP2K, PAK2, PIK3C2A, MAPK14, SRPK2, GHR, RNF111, ANK3, NFATC3, NUS1, SIK2, BACH1, SH3PXD2B, ACTN1, PTK2B, SSH2, JARID2, FERMT2, LEPR, AFF1
Column: mmc1.xlsx-ST_6-Unnamed_246
Caption: Multimedia component 1

Genes (48): PAFAH1B1, NFE2L2, PSEN1, SNX9, VCAN, PARP14, HECTD1, PTPN2, USP9X, RTN4, LRRK2, NUS1, PARP4, PLIN5, KNTC1, SPPL3, STARD13, ASPH, STRN3, BARD1, TBCK, SRPK2, NSF, AGFG1, RGS6, SIPA1L3, ST6GAL1, SRSF4, HNRNPU, KDM2A, RTN3, XRCC5, TCF7L2, RNF111, FHL1, DOCK8, NCOR2, IL6ST, ROCK2, CADM1, IL18R1, PRKCA, KHDRBS1, ATAD2, MCU, MAPK8, WWC1, MTDH
Column: mmc1.xlsx-ST_6-Unnamed_247
Caption: Multimedia component 1

Genes (46): SIK2, XRN1, SLIT3, NUS1, MYCBP2, PBX3, NRXN1, WAC, PNPLA2, BMP2K, SUZ12, HERC4, ATAD5, WWOX, PAK2, STARD13, BAZ1A, MAPKAP1, DYRK1A, AGTPBP1, PAFAH1B1, LYVE1, KIT, PUM2, LDLRAD4, PHACTR1, ROCK2, SSH2, UBR2, USP33, ATXN2, PIK3C2A, RTN4, XRCC5, PTK2B, SRPK2, FOXO1, STRN3, SAMHD1, NEMF, LDB2, SOS1, SOS2, EGFR, KDM6A, ITLN1
Column: mmc1.xlsx-ST_6-Unnamed_248
Caption: Multimedia component 1

Genes (46): SUZ12, RAB7A, ZNF536, ATF6, ZFP36L1, AKAP10, SLC24A3, IGF1, LEPR, PBX3, XPO1, NIPBL, MAN2A1, EDA, STK38L, PPARG, FER, LMNB1, GHR, MAGI2, SLC1A3, CGNL1, ST3GAL3, YAP1, PTPN2, SSH2, SAMSN1, IL18R1, BCL2, TAB2, PCM1, PAFAH1B1, KHDRBS1, HIF1A, RTN4, ZEB2, UBR3, SIK2, BIRC6, ADAMTS12, LRRK2, PAK2, SP3, PRKD1, NCOR1, MELK
Column: mmc1.xlsx-ST_6-Unnamed_249
Caption: Multimedia component 1

Genes (46): ANK3, BMP2K, HECTD1, KNTC1, XRCC5, AFG2A, BRCA1, SUCLG2, WWTR1, MAN2A1, NAMPT, IL18R1, MLLT10, IQSEC1, MCU, EMB, ST3GAL3, NSF, ATF7IP, SAT1, ZFP36L1, PARP14, SIK2, MAP2K1, TAF15, LRRK2, ADIPOQ, HIP1, TANK, BCL6, IL1R1, NR3C1, ALOX5, PTPRS, SOS1, RAP1A, PELI1, PAK2, SETX, UBR5, BNC2, KIT, TAB2, PUM2, PCM1, SLC1A3
Column: mmc1.xlsx-ST_6-Unnamed_250
Caption: Multimedia component 1

Genes (44): PHACTR4, RB1, TAOK1, HERC4, TAF15, KIT, USP24, NFE2L2, ANLN, MAP2K1, PHIP, ATP2B1, LSM14A, LCOR, BRCA2, IL1RAPL2, PDE4B, ENTPD1, RAB2A, KCNIP2, SPG11, MAP3K3, SUMF1, MAML3, FER, SOS1, TANK, NCAPG2, XRN1, PPP1R12A, STAT3, NABP1, NRIP1, TBCK, SH2B3, PARP14, PIK3C2A, NUS1, SLC1A3, BNIP3L, ZNF148, ADRA1A, RAB7A, EGFR
Column: mmc1.xlsx-ST_6-Unnamed_251
Caption: Multimedia component 1

Genes (45): TBCK, NCOR2, SLC24A3, RASA1, RAP1A, CCNH, WWTR1, PIAS1, BRIP1, MAPK1, NFE2L2, ATR, IL18R1, SORT1, AP3B1, ABHD5, ANO6, NFKB1, ZEB2, IGF1, ZNF292, MAN2A1, NRXN1, USP25, MAP3K3, TANK, PCOLCE2, ZNF609, PDE4B, TAOK1, SKAP2, PARP4, SUZ12, EPC2, OSBPL3, HIF1A, SRGAP2, UBR2, PELI1, TAOK3, RBL1, LDLRAD4, LAMA4, PHIP, WWOX
Column: mmc1.xlsx-ST_6-Unnamed_252
Caption: Multimedia component 1

Genes (43): MAP2K1, TBL1XR1, IQSEC1, MAPK14, SRPK2, APBB1IP, ZNF33A, NRXN3, USP33, PAFAH1B1, KIT, TAOK3, TAB2, RCOR1, MAPK1, SMYD3, SLC11A1, CTIF, EZH2, NFKB1, PHACTR4, HNRNPU, ACACA, PLIN5, PRKD1, PIK3R5, LGR4, TCF7L2, LRRK2, UBR3, BCAS3, RERE, ATRN, NFATC3, RAPGEF6, ZFP36L1, ACTN1, TBCK, BCL2, PELI1, SOS1, POLQ, BRWD1
Column: mmc1.xlsx-ST_6-Unnamed_253
Caption: Multimedia component 1

Genes (44): SMG1, MAPKAP1, MAPK14, PHIP, ADAMTSL1, EYA2, TAF15, MAGI2, PNPLA2, ACO1, PHACTR4, BUB1B, ZNF148, TBL1XR1, PAK2, LSM14A, MYH11, PKN2, RB1, LIMS1, ROR2, EGFR, UVRAG, SOX5, RNF213, NFKBIZ, UBAC2, UBR2, PREX1, NFIC, STXBP5, MAPK1, RHOBTB3, PRKCA, APOLD1, BACH1, TCF7L2, ZNF407, FAF1, KCNIP2, UBR5, TAOK1, BCL6, STAB1
Column: mmc1.xlsx-ST_6-Unnamed_254
Caption: Multimedia component 1

Genes (44): FAM111A, SLIT3, RPS6KA3, TCF12, MTHFD1L, TANK, TAOK1, USP9X, ZNF609, POU2F1, C2CD5, VKORC1L1, ZNF292, PPARG, USP24, CALCRL, ARHGAP11B, PHIP, RIN3, LPL, MAST2, OSMR, LAMA4, UBR5, TAOK3, CAT, XKR4, ROCK1, PCM1, BARD1, MAP2K1, ACSL1, PRKDC, UBR2, ROCK2, HIF1A, SND1, EGFR, PI4KA, MAPK14, STIM1, NIPBL, FABP4, MAPKAP1
Column: mmc1.xlsx-ST_6-Unnamed_255
Caption: Multimedia component 1

Genes (45): HIF1A, DHRS3, PIAS1, ZNF33A, NFE2L2, FAM13B, NRXN1, ARHGAP18, RTN4, IL1R1, PI4KA, MAP3K2, CDH11, SUZ12, PDE4B, ACVR1C, FERMT2, PPP3R1, CPA3, USP33, SOD2, ZFHX3, MELK, MAPK8, TCF7L2, VPS13C, PRRC2C, CAB39, RNF13, PRKD1, RREB1, UBR5, UBE2K, HNRNPC, USP25, PPP2R5A, SNX13, LGR4, TAOK3, TBL1XR1, BAZ1A, MAST2, MYCBP2, NSD1, ZNF644
Column: mmc1.xlsx-ST_6-Unnamed_256
Caption: Multimedia component 1

Genes (43): MELK, ARID1A, KCTD8, CHSY1, YAP1, NHS, STAT3, PSEN1, ADAM12, PREX1, ACACB, PRKCA, MAP3K3, TTLL5, USP33, BIRC6, PUM1, FER, TAB2, ESR1, CAMK1D, ZNF710, UBR2, PIAS1, LIMS1, MAST2, FANCI, TBL1XR1, ZNF407, VSIG4, RPS6KA3, SHPRH, RNF213, NFKBIZ, PHACTR4, SNX6, FOXO1, USP9X, NCAPG2, PIK3R5, RTN3, HNRNPU, NSF
Column: mmc1.xlsx-ST_6-Unnamed_257
Caption: Multimedia component 1

Genes (43): PRIM2, BRCA1, PKN2, UVRAG, SOD2, MAGI2, GHR, PARVA, VPS13C, LPL, YAP1, ANK3, NSMCE2, SNX9, EYA2, ZNF609, NCAPG2, SAMSN1, MAP3K8, UBAC2, ARID2, PTBP2, SP3, ACVR1C, RERE, PIK3R5, PHACTR1, ECE1, ST6GALNAC5, ADAMTS12, IL18R1, WAC, WWC1, UBR5, CAPZA1, FCGR2A, ROCK1, BCAS3, IL1R1, MYO1F, TACC3, TTLL5, NCOR2
Column: mmc1.xlsx-ST_6-Unnamed_258
Caption: Multimedia component 1

Genes (43): RBFOX1, HECTD1, PTBP3, NUS1, VKORC1L1, FABP4, CAPZB, HIP1, NCAPG2, RPS6KC1, NRXN1, WAC, ZNF644, MARK3, MYCBP2, EMCN, PPP3R1, RNF111, PKN2, ADIPOQ, NCOR2, USP25, BMP2K, PREX1, UBAC2, TAOK1, SRGAP2, SETX, FGD4, ADAM12, NFATC3, WWOX, ASH1L, ITLN1, UBE2D2, PLXNA4, KIT, STAT3, MAPK1, BRCA2, XRCC5, SORT1, PRKDC
Column: mmc1.xlsx-ST_6-Unnamed_259
Caption: Multimedia component 1

Genes (42): UBE2K, ROR2, BRIP1, RREB1, TBCK, ADRA1A, NFATC3, ROCK2, NIPBL, PPARG, NHS, EXT1, ADAMTS12, ZNF710, PABPC1, NFKB1, UBE2D2, PREX1, PPP3R1, XPO1, HERC4, PTK2B, USP33, TAOK3, SRPK2, MAPK14, CDK15, PSEN1, FKBP5, ASPM, XRN1, NFE2L2, NRXN1, CBFB, MAGI2, UBE2D3, ZBTB7C, PPP1R12A, SGK3, NRXN3, FAM13A, MCTP2
Column: mmc1.xlsx-ST_6-Unnamed_260
Caption: Multimedia component 1

Genes (42): SOD2, CBL, SH2B3, FER, NUS1, SAMHD1, PHACTR1, PREX1, NIPBL, AGBL4, RTN4, PRKCA, PAFAH1B1, FNIP1, TCF7L2, XRCC5, ACTN1, IGF1, PTPN2, ZEB2, TBL1XR1, UBE2K, CALCRL, SRSF4, BCAS3, PTK2B, FERMT2, NFKB1, UBE2R2, PARVA, PRKDC, PSMA1, ZFHX3, NAMPT, HSPG2, ADIPOQ, MAPK8, ATAD2, SLC24A3, VKORC1L1, BRWD1, NSD1
Column: mmc1.xlsx-ST_6-Unnamed_261
Caption: Multimedia component 1

Genes (42): ATAD5, PTPRF, PRKD1, PAK2, LEPR, ITIH5, UBE3C, ADIPOR2, PUM2, ACO1, STAT3, PAFAH1B1, EXT1, ZFAND6, XRN1, PRKDC, NUS1, SLC11A1, STX3, NFE2L2, PLXNA4, CCDC88A, SNX9, PSEN1, PTPN2, YAP1, STARD13, SETX, SSH2, ST6GALNAC5, FOXK2, HIP1, TCF12, BUB1B, APPBP2, UBE2R2, NSF, MAPKAP1, FOXO1, UBR2, KIT, ECE1
Column: mmc1.xlsx-ST_6-Unnamed_262
Caption: Multimedia component 1

Genes (42): SMG1, PTK2B, PARP14, ADRA1A, STXBP5, BMP2K, LIPE, ZEB2, PUM2, PAFAH1B1, ACSL1, NFKB1, IL6ST, UBE3C, SGK3, MCU, SPON1, PSEN1, HSPG2, NSMCE2, ZFP36L1, ANK3, WWOX, PTPRS, PARP4, PPARG, STAB1, PAK2, ROR2, ATF6, PPP1R12A, CCM2, ARIH1, RAB10, GHR, FUS, C2CD5, MAST2, ZNF536, USP15, TTC7A, USP33
Column: mmc1.xlsx-ST_6-Unnamed_263
Caption: Multimedia component 1

Genes (42): RAP1A, CHL1, ACTN1, LNPEP, TTLL5, USP15, RAB7A, GRIP1, ZFP36L1, BMP2K, SND1, PRKD1, MELK, IL6ST, USP3, RPS6KA3, ZFHX3, CAB39, STRN3, ATF7IP, PAFAH1B1, PTK2B, SGMS1, CDC27, ASPH, AGBL4, PTPN2, UVRAG, LDB2, PAK2, ZNF148, ACVR1C, SMYD3, PBX3, PSMA1, SIK3, TANK, CDK15, GIGYF2, HERC4, PUM1, PIK3C2A
Column: mmc1.xlsx-ST_6-Unnamed_264
Caption: Multimedia component 1

Genes (39): IL1RAPL2, CALCRL, YAP1, SOD2, PCM1, SUZ12, ROR2, LONP2, SNX6, USP3, RAP1A, ZNF148, RASA1, ABHD5, ZNF207, HIF1A, EGFR, ATP2B1, PUM2, ATXN2, PTPRF, GIT2, PTPN2, SH2B3, PAK2, USP9X, ADIPOQ, CAMK1D, ST6GAL1, PBX3, ANGPTL4, TCF7L2, LEPR, MMS22L, IGF1, FER, CDK19, RB1, USP32
Column: mmc1.xlsx-ST_6-Unnamed_265
Caption: Multimedia component 1

Genes (42): MAN1A2, RAPGEF6, UBR5, PTPRS, SP3, PHACTR4, HNRNPC, STAT3, CAPZA1, ZNF292, PDE4B, IQSEC1, GRB2, NRXN1, ANK3, VCAN, RB1, BCAS3, RERE, ATP9B, CHSY1, BCL2, IL18R1, ACACB, TAB2, WWTR1, MVB12B, PCM1, USP32, PBRM1, GFPT2, RPS6KA3, RAB7A, KIT, ADRA1A, RCOR1, ARID5B, PUM2, USP9X, CDK5RAP2, SIPA1L3, PIK3C2A
Column: mmc1.xlsx-ST_6-Unnamed_266
Caption: Multimedia component 1

Genes (42): VMP1, CAPZB, WWTR1, RNF213, PARP4, PELI1, HIF1A, UVRAG, KIT, MAPK10, RAP1A, CELF1, ACO1, MYO9B, RCOR1, NRXN3, BCL6, UBE2D3, RB1, FIGN, PHIP, ECE1, SPPL3, HNRNPU, ZBTB7C, AGBL4, ROCK2, PCM1, USP9X, ZNF33A, ITSN1, RGS6, HP1BP3, STAT3, PDE4B, SKAP2, ATR, TAF15, BCL2, PUM1, VCAN, RAB7A
Column: mmc1.xlsx-ST_6-Unnamed_267
Caption: Multimedia component 1

Genes (39): HTT, SLIT3, EXT1, MLXIPL, WAC, SLA, FRMD5, ITLN1, NCAPG2, YAP1, SPTLC2, NFE2L2, BCL6, RAPGEF6, PDS5A, LGR4, XRCC5, CBFB, PRKCA, RNF38, CIT, SMYD3, MCTP2, PELI1, CRIM1, ATRN, RIN3, PHIP, RAP1A, RASA1, BNIP3L, ZNF407, RNF13, PIAS1, TAOK1, WWC1, ACSL1, RTN4, ARID5B
Column: mmc1.xlsx-ST_6-Unnamed_268
Caption: Multimedia component 1

Genes (37): PHACTR4, SMG1, ACVR1C, RERE, LIMS1, MNAT1, CBL, MAGI2, CKAP5, ZFHX3, NRXN1, ZEB2, STX3, LDB2, ZNF609, WWOX, NCOR2, TAOK3, SRPK2, RB1, BACH1, EGFR, IFI16, SLC1A3, PIAS1, RNF213, POLQ, FER, HSPG2, ANK3, ARIH1, CAT, PDS5B, XPO1, RAPGEF6, NFKB1, ROCK1
Column: mmc1.xlsx-ST_6-Unnamed_269
Caption: Multimedia component 1

Genes (39): IL18R1, ROCK1, LEPR, PHACTR2, STXBP5, PRKD1, ZFP36L1, CLMP, SNX13, ZNF644, XRCC5, SORT1, MARK3, CLASP1, SRSF4, NFATC3, PREX1, ASPH, CADM1, CGNL1, RREB1, IKBKB, RIN3, PRKCA, MTMR3, PIK3R5, ADIPOQ, ROCK2, CCDC88A, RB1, CCNH, ZBTB7C, ACACB, PKN2, GFPT2, LDB2, TBL1XR1, LPL, BARD1
Column: mmc1.xlsx-ST_6-Unnamed_270
Caption: Multimedia component 1

Genes (39): MYCBP2, RIN3, LEPR, UBAC2, MGAT4C, EGFR, RNF13, INPP4A, KIT, RTN4, CLEC7A, STARD13, CCM2, NIPBL, BAZ1A, PKN2, CHSY1, ATF7, POLA1, RRM2, HIF1A, XRN1, STRN3, PRKDC, CTIF, ZNF710, PHACTR4, SLC39A8, MAOA, COL4A1, ACVR1C, SNX6, ZNF148, SOS1, NRXN1, RREB1, ADRA1A, SMG6, ACTN1
Column: mmc1.xlsx-ST_6-Unnamed_271
Caption: Multimedia component 1

Genes (39): IQGAP1, ZFP36L1, BCAS3, HIF1A, ZNF609, POLQ, SLC1A3, WWTR1, RNF13, ITLN1, PRRC2B, SAMHD1, PCOLCE2, EYA2, ATXN2, SOS2, MAPK10, PARP4, RNF213, ADAMTS12, SETX, SOX5, CRIM1, COL4A2, SUZ12, ECE1, AGBL4, BIRC6, NFE2L2, IL18R1, USP15, RSRC1, NSMCE2, PHIP, SOD2, FER, CDC27, POU2F1, CLTC
Column: mmc1.xlsx-ST_6-Unnamed_272
Caption: Multimedia component 1

Genes (35): PRRC2C, RTN3, CNOT1, ARID5B, HIP1, TAB2, TCF7L2, PPP3R1, SBF2, BCL2, ADIPOQ, USP9X, SORT1, DHRS3, IRAK3, PPARG, ROCK1, SMYD3, MDFIC, SLC11A1, STAT3, MAGI2, KIT, SPPL3, IL1R1, PRKD1, PREX1, CDK19, BRCA1, RNF213, PKN2, FABP4, IL6ST, NUS1, BCAS3
Column: mmc1.xlsx-ST_6-Unnamed_273
Caption: Multimedia component 1

Genes (37): BCL6, SMC4, PRKDC, PPP2R1B, VPS13C, MYH11, USP33, PSEN1, ESR1, SMYD3, PAFAH1B1, FERMT2, PREX1, KCTD8, MID1, ITCH, STX3, RNF24, ADRA1A, SDCCAG8, CDK5RAP2, ARIH1, ECE1, LDB2, SOS1, ROCK1, MARK3, RPS6KC1, BRCA2, PPP1R12A, CNTRL, TAF15, POLQ, SCAPER, RNF115, MAML3, SRGAP2
Column: mmc1.xlsx-ST_6-Unnamed_274
Caption: Multimedia component 1

Genes (38): PRIM2, EMCN, ROR2, MAGI2, ABHD5, MTDH, PAK2, FOXO1, SLC24A3, EGFR, ZFHX3, TAOK1, SMC5, CELF1, BRIP1, AGBL4, YAP1, PTBP2, ACO1, JAK2, PPP2R5A, LEPR, RPS6KC1, SGK3, RREB1, ASPH, COLEC12, PRRC2C, PREX1, CAT, VSIG4, STX3, MGAT4C, SCLT1, SLIT3, SOX5, WWTR1, SRPK2
Column: mmc1.xlsx-ST_6-Unnamed_275
Caption: Multimedia component 1

Genes (36): ACACA, RPS6KA3, ANK3, WWTR1, SAMHD1, WAC, NFE2L2, RREB1, CCNH, SMYD3, CIT, PARP14, PSEN1, GFPT2, ANGPTL4, MYCBP2, PRKDC, CR1, HIF1A, EXT1, SH3PXD2B, PTBP3, SDCCAG8, JARID2, MARK3, PRKAR2B, ACSL1, ZFHX3, BRWD1, TAOK3, STRN3, TCF7L2, SOS2, GHR, ABHD5, ATF7
Column: mmc1.xlsx-ST_6-Unnamed_276
Caption: Multimedia component 1

Genes (34): PDE4B, HNRNPC, PTBP2, CTIF, SP3, IL6ST, USP33, PRKD1, ACACB, ASTN2, TBL1XR1, ACVR1C, PSMA1, NFE2L2, CREBBP, CKAP5, PSEN1, GTF2I, PTK2B, NCOR1, EGFR, BUB1B, SLC11A1, SIK3, TAB2, SETX, HECTD1, XRCC5, KDM2A, PRRC2C, ATXN2, HAS1, ARID5B, SAMHD1
Column: mmc1.xlsx-ST_6-Unnamed_277
Caption: Multimedia component 1

Genes (34): PTPN2, PSEN1, ACO1, YAP1, CADM1, PTPRF, SGK3, CLASP1, PDS5A, RNF24, HECTD1, PDE3B, HNRNPU, ASPH, HIF1A, HERC4, PTK2B, TCF12, SLC39A8, NFKB1, CTBP2, LDB2, C2CD5, SLC2A9, SETX, KDM6A, TAOK1, ADAMTS12, BCL2, EBF1, SPPL3, SH2B3, XRN1, PTBP3
Column: mmc1.xlsx-ST_6-Unnamed_278
Caption: Multimedia component 1

Genes (35): PTPRS, ACSL1, SGK3, PUM2, PTBP2, PLIN5, PTK2B, PRKD1, ZEB2, ROR2, BCL6, HNRNPU, LEPR, ADIPOQ, CTDSPL2, ELL2, IGF1, PDS5B, KHDRBS1, HNRNPC, ATP9A, SMC5, PTPN2, CLEC7A, CAB39, MARK3, SGMS1, CHL1, ANK3, ACVR1C, SPTLC2, TAOK3, SH3PXD2B, UBE2K, UBE2D3
Column: mmc1.xlsx-ST_6-Unnamed_279
Caption: Multimedia component 1

Genes (37): ITIH5, PTK2B, CAT, SIPA1L3, CLTC, SH2B3, ESR1, CAMK1D, HNRNPU, ACVR1C, CUL3, PTPN2, ATXN2, KNTC1, KIRREL3, PLXNA4, ROR2, PUM2, SMG1, RAB10, PELI1, ACSS2, IQSEC1, IL1R1, ZFAND6, MCU, SRPK2, USP9X, RPS6KA3, EXT1, PUM1, SGMS1, ASTN2, TBL1XR1, PHACTR1, ADRA1A, ADAM12
Column: mmc1.xlsx-ST_6-Unnamed_280
Caption: Multimedia component 1

Genes (35): SIK3, PRKD1, KYNU, AGBL4, IRS2, UBAC2, EYA2, SNX2, CAPZA1, PUM2, DEK, PPARG, RABGEF1, CCNH, VPS13C, IL1R1, SNX13, LDLRAD3, RAP1A, CNOT1, MYRIP, SH2B3, SSH2, PHACTR4, IL6ST, CADM1, ZFP36L1, MAGI2, BCL2, ACVR1C, RAB7A, ADAMTS12, SIPA1L3, ADIPOQ, NCAM2
Column: mmc1.xlsx-ST_6-Unnamed_281
Caption: Multimedia component 1

Genes (36): NFE2L2, ITLN1, UBE2K, RASSF8, SNX2, SOS2, PPP2R1B, RB1, RAB10, SOD2, KCNIP2, ADAM12, CHL1, PIK3C2A, DENND1A, SLC39A8, PHIP, SKAP2, BCL6, ADIPOQ, STIM1, SIPA1L3, ZNF148, APPBP2, ADRA1A, RAP1A, LIPE, LEPR, RNF111, CAPZB, LCOR, NRXN1, CTIF, FABP4, VSIG4, CNTRL
Column: mmc1.xlsx-ST_6-Unnamed_282
Caption: Multimedia component 1

Genes (36): ZNF207, RBL1, SNX6, USP15, SKAP2, WAC, NRXN3, AGBL4, DENND4C, SIK3, FERMT2, NFKB1, RB1, PSMA1, ROCK2, SLA, BNIP3L, RNF115, STAT3, EBF1, ARIH1, KIRREL3, PI4KA, ADIPOR2, LDLRAD4, SP3, STRN3, LAMA4, UBE2D3, WWTR1, MAGI2, ADAMTS12, LNPEP, CBFB, RAB7A, COLEC12
Column: mmc1.xlsx-ST_6-Unnamed_283
Caption: Multimedia component 1

Genes (34): CBL, ADIPOQ, XPO1, SLA, SOD2, SPG11, NCAM2, CAT, SMG1, USP9X, DGKD, ADRA1A, ELL2, EXT1, OSMR, NAMPT, ASPH, PTGER3, BCAS3, RCOR1, UBE2D3, FOXO1, LONP2, ARID5B, CR1, LGR4, PIAS1, LRRK2, SHPRH, STX7, PRKCA, AFG2A, ST6GAL1, RAP1A
Column: mmc1.xlsx-ST_6-Unnamed_284
Caption: Multimedia component 1

Genes (35): PTPRF, PRKD1, WWTR1, ADRA1A, ATXN2, XRCC5, IL6ST, NRXN1, WAC, SPG11, RGS6, SIK2, WWC1, RB1, DIP2A, ARIH1, GHR, SMG1, SRGAP2, UBE2D3, MAN1A2, NFE2L2, AGBL4, ZNF536, DHRS3, SUZ12, RAPGEF6, SNX13, RNF13, LSM14A, ELOVL5, CCDC88A, PIK3R5, CREBBP, RNF213
Column: mmc1.xlsx-ST_6-Unnamed_285
Caption: Multimedia component 1

Genes (34): CCM2, DNAJC13, TAB2, ESR1, LYVE1, WWOX, GTF2I, ACTN1, CTBP2, SNX13, BCL2, SNX9, SPTLC2, SNX6, LEPR, RPS6KA3, NFKB1, RNF38, PTPRS, SLIT3, ROCK1, SSH2, MNAT1, RB1, FER, XRN1, NRXN3, RCOR1, PKN2, ZEB2, ANGPTL4, MAPK10, ASPH, AGBL4
Column: mmc1.xlsx-ST_6-Unnamed_286
Caption: Multimedia component 1

Genes (34): DNAJC5, CGNL1, ROCK1, APPBP2, EYA2, SNX6, BCL6, PUM1, STAB1, MAP2K1, SOS1, TAF15, ZFHX3, RREB1, ZFAND6, ANO6, ZEB2, MTDH, SRGAP2, MLXIPL, PRKD1, PRKCA, SOD2, RCSD1, HECTD1, RBL1, CDH11, POLA1, RNF115, CDC27, SOS2, ATF7, CTDSPL2, IL18R1
Column: mmc1.xlsx-ST_6-Unnamed_287
Caption: Multimedia component 1

Genes (33): RCOR1, RREB1, STIM1, POLQ, ZFP36L1, TAOK1, SRPK2, CGNL1, ABHD5, MNAT1, IGF1, PXDN, SPG11, FABP4, DNM2, SOS2, SPON1, ATXN2, ARID5B, ZNF536, CDK19, KIT, BNIP3L, EPB41L4A, RRM2, ST6GAL1, ROR2, MAP3K2, MYCBP2, ARIH1, STAT3, RNF213, CUL3
Column: mmc1.xlsx-ST_6-Unnamed_288
Caption: Multimedia component 1

Genes (33): MAP3K3, ASPH, RIN3, DOCK11, ZNF207, MTMR3, BCL2, TAOK3, ITIH5, FERMT2, RPS6KA3, NHS, RNF38, SPG11, SETX, STK38L, PPP3R1, CAT, UBE2D3, ZNF148, WWTR1, RASA1, DEK, CDK5RAP2, FER, RRM2, ACACB, CHSY1, STX7, SMYD3, SPPL3, STAB1, EXT1
Column: mmc1.xlsx-ST_6-Unnamed_289
Caption: Multimedia component 1

Genes (34): SLC11A1, STX8, RNF213, SAMHD1, FOXO1, DOCK8, WWOX, CRIM1, IL18R1, PREX1, HIP1, BCL6, SPPL3, STX3, TANK, BCL2, DENND1A, CELF1, MYCBP2, CCNH, MAP3K8, ATXN2, STIM1, SRGAP2, TBC1D5, NRIP1, RNF111, FHL1, ROCK1, LDLRAD3, HMCN1, ACVR1C, SOD2, ZNF292
Column: mmc1.xlsx-ST_6-Unnamed_290
Caption: Multimedia component 1

Paper: PMC10770621 (part 8 of 11)
